Paper: PMC13634565
Source: Rummagene, which extracts columns of genes from supplementary tables. Genes are given as human symbols even where the study used another organism, and not in the table's order.

Column: mmc1.docx-2-TaqMan_probes
Genes (7): CCNB1, CCND1, CDKN1A, DOT1L, GAPDH, MYC, STAT5B
